Source: Rummagene, which extracts columns of genes from supplementary tables. Genes are given as human symbols even where the study used another organism, and not in the table's order.

Genes (6): FTO METTL14 ALKBH5 METTL3 WTAP METTL16
Column: 42003_2025_8375_MOESM2_ESM.xlsx-F1-Unnamed_1

Paper: PMC12218466
